Source: Rummagene, which extracts columns of genes from supplementary tables. Genes are given as human symbols even where the study used another organism, and not in the table's order.

Genes (128): AHR ARNT ATF4 BRCA1 BRCA2 CBFB CBX3 CBX5 CCNE1 CDKN2A CDKN2B CDX1 CEBPA COPS2 CREB1 CUX1 DACH1 E2F1 E2F2 E2F3 E2F4 E2F5 E2F6 EGR1 EP300 EPAS1 ESRRA ETS1 FOS FOXD3 FOXF1 FOXK2 FOXM1 FOXO3 FOXO4 GFI1 GMNN HBP1 HDAC1 HDAC2 HDAC6 HIF1A HINFP HMGA1 HNF4A HOXD3 HTT ID4 IFI16 IKZF1 IRF7 JARID2 JUN KAT5 KDM5B KHDRBS1 KLF15 KLF2 KLF5 KMT2A MAFF MAX MDM2 MEN1 MTPN MYBL2 MYC MYCN MYOCD NCOA2 NCOA3 NFATC2 NFE2L2 NFYA NFYB NOTCH3 NR1H3 NRIP1 PHB1 PIAS1 PLAGL1 PML PPARA PPARGC1B PRDM16 PSMD10 RARB RB1 RELA RUNX2 RUVBL1 RUVBL2 SALL2 SATB1 SHOX SIN3B SMAD2 SMAD3 SMAD4 SMAD7 SMARCA4 SMARCB1 SNAI2 SOAT1 SP1 SP2 SP3 SREBF1 SREBF2 SRF STAT1 STAT3 STAT4 STAT5B TBX2 TCF3 TFDP1 TGFB1I1 TLX1 TOB1 TP73 TRRAP TSC22D1 TSG101 TWIST1 YWHAB YY1 ZNF217
Column: 1755-8794-7-4-S6.xls-supplemental_table_2_-_TF_analy-Transcription_Regulator
Caption: activated or inhibited based on expression of target genes are shown in Additional file **6**  Additional file 6Transcription factor analysis. Results from the transcription factor activity prediction analysis in IPA, showing, for each transcription regulator the molecular type, the logFC of expression of the transcription factor itself, the predicted activation state (Activated/Inhibited), the regulation z-score, p-value, and the target molecules present in the dataset  Click here for file

Paper: PMC3932036
